Paper: PMC13560778
Source: Rummagene, which extracts columns of genes from supplementary tables. Genes are given as human symbols even where the study used another organism, and not in the table's order.

Column: v1.xml-Table_1-Sample
Genes (5): C2 C3 CACNA1F CD47 GPR143

Column: Table1.xlsx-PCD-Alkaliptosis
Genes (6): CA9 CHUK IKBKB IKBKG NFKB1 RELA

Column: Table1.xlsx-PCD-Apoptosis
Genes (567): AATF ABL1 ACAA2 ACKR3 ACVR1 ACVR1B ADORA1 AEN AGT AGTR2 AIFM1 AKT1 ANXA6 APAF1 APPL1 AR ARHGEF2 ARL6IP5 ARMC10 ARRB2 ASAH2 ATF3 ATF4 ATM ATP2A1 ATP2A3 ATP5IF1 AVP BAD BAG3 BAG5 BAG6 BAK1 BAX BBC3 BCAP31 BCL10 BCL2 BCL2A1 BCL2L1 BCL2L10 BCL2L11 BCL2L12 BCL2L14 BCL2L2 BCL3 BCLAF1 BDKRB2 BDNF BECN1 BID BIK BIRC6 BLOC1S2 BMF BMP4 BMP5 BMPR1B BNIP3 BNIP3L BOK BRCA1 BRCA2 BRSK2 BTK CAAP1 CASP1 CASP10 CASP12 CASP2 CASP3 CASP4 CASP5 CASP8 CASP8AP2 CASP9 CAV1 CCAR2 CCK CD14 CD24 CD27 CD28 CD38 CD3E CD44 CD5 CD70 CD74 CDIP1 CDKN1A CDKN2D CEBPB CFLAR CHAC1 CHCHD10 CHEK2 CIB1 CIDEB CLU COA8 COL2A1 CRADD CREB3 CREB3L1 CRH CRIP1 CSF2 CSNK2A1 CSNK2A2 CTH CTNNA1 CTSC CTTN CUL1 CUL2 CUL3 CUL4A CUL5 CX3CL1 CX3CR1 CXCL12 CYLD CYP1B1 DAB2IP DAP DAP3 DAPK1 DAPK2 DAPK3 DAPL1 DAXX DBH DCC DDIAS DDIT3 DDIT4 DDX3X DDX47 DDX5 DEDD DEDD2 DELE1 DEPTOR DIABLO DIDO1 DNAJA1 DNAJC10 DNM1L DPF2 DYRK2 E2F1 E2F2 EDA2R EIF2AK3 ELL3 ENO1 EP300 EPHA2 EPO ERBB3 ERCC6 ERN1 ERN2 ERO1A ERP29 EYA1 EYA2 EYA3 EYA4 FADD FAF1 FAIM FAIM2 FAM162A FAS FASLG FASTK FBH1 FBXW7 FEM1B FGA FGB FGF10 FGFR1 FGFR3 FGG FHIT FIGNL1 FIS1 FNIP2 FXN FYN FZD9 G0S2 GABARAP GATA1 GATA4 GCLM GDNF GFRAL GGCT GHITM GNAI2 GNAI3 GPER1 GPX1 GRINA GSDME GSK3A GSK3B GSKIP GSTP1 GZMB HDAC1 HERPUD1 HGF HIC1 HIF1A HINT1 HIP1 HIP1R HIPK1 HIPK2 HMGB2 HMOX1 HNRNPK HRAS HRK HSPA1A HSPA1B HSPB1 HTRA2 HTT HYAL2 HYOU1 ICAM1 IFI16 IFI27 IFI27L1 IFI27L2 IFI6 IFNB1 IFNG IGF1 IKBKE IL12A IL19 IL1A IL1B IL2 IL20RA IL33 IL4 IL6R IL7 INCA1 ING2 ING5 INHBA INHBB INS ITGA6 ITGAM ITGAV ITM2C ITPR1 ITPRIP IVNS1ABP JAK2 JMY JUN KDM1A KITLG KRT18 KRT8 LCK LGALS12 LGALS3 LRRK2 LTBR LY96 MADD MAEL MAGEA3 MAP2K5 MAP3K5 MAPK7 MAPK8 MAPK8IP1 MAPK8IP2 MAPK9 MARCHF7 MAZ MCL1 MDM2 MELK MFF MIF MKNK2 MLH1 MLLT11 MMP9 MNT MOAP1 MPV17L MSH2 MSH6 MSX1 MUC1 MUL1 MYBBP1A NACC2 NANOS3 NBN NCK1 NCK2 NDUFA13 NDUFS3 NFATC4 NFE2L2 NGF NGFR NHERF1 NKX3-1 NLE1 NME5 NMT1 NOC2L NOG NOL3 NONO NOS3 NOX1 NR4A2 NUPR1 OPA1 P2RX4 P2RX7 P4HB PAK2 PAK5 PARK7 PARP1 PARP2 PAWR PCGF2 PDCD10 PDCD5 PDCD6 PDIA3 PDK1 PDK2 PDPK1 PDX1 PEA15 PELI3 PERP PF4 PHIP PHLDA3 PIAS4 PIDD1 PIH1D1 PIK3R1 PINK1 PLAGL2 PLAUR PLEKHF1 PLSCR3 PMAIP1 PML POLB POU4F1 POU4F2 PPARD PPIA PPIF PPM1F PPP1CA PPP1R13B PPP1R15A PPP2R1B PPP3CC PPP3R1 PRDX2 PRELID1 PRKCA PRKCD PRKDC PRKN PRKRA PRODH PSEN1 PSMD10 PSME3 PTEN PTGIS PTH PTPMT1 PTPN1 PTPN2 PTPRC PTTG1IP PYCARD QARS1 RACK1 RAF1 RB1 RB1CC1 RBCK1 RELA RET RFFL RHOT1 RHOT2 RIPK1 RIPK3 RNF183 RNF186 RNF34 RNF41 RPL11 RPL26 RPS27L RPS3 RPS6KB1 RPS7 RRP8 RTKN2 RTL10 S100A8 S100A9 SCG2 SCN2A SCRT2 SELENOK SELENOS SENP1 SEPTIN4 SERINC3 SERPINE1 SFN SFPQ SFRP1 SFRP2 SGMS1 SGPL1 SGPP1 SH3RF1 SHH SHISA5 SIAH1 SIAH2 SIRT1 SIVA1 SKIL SLC25A5 SLC35F6 SMAD3 SNAI1 SNAI2 SNW1 SOD1 SOD2 SORT1 SP100 SRC SRPX SST SSTR3 STK11 STK24 STK25 STK3 STK4 STRADB STX4 STYXL1 SYVN1 TAF9 TAF9B TCF7L2 TERT TFDP1 TFDP2 TFPT TGFB1 TGFB2 TGFBR1 THBS1 TICAM1 TICAM2 TIMM50 TIMP3 TLR3 TLR4 TM2D1 TMBIM1 TMBIM6 TMC8 TMEM102 TMEM109 TMEM117 TMEM14A TMEM161A TNF TNFAIP3 TNFRSF10A TNFRSF10B TNFRSF10C TNFRSF12A TNFRSF1A TNFRSF1B TNFRSF25 TNFSF10 TNFSF12 TOPORS TP53 TP53BP2 TP63 TP73 TPD52L1 TPT1 TRADD TRAF1 TRAF2 TRAF7 TRAP1 TRIAP1 TRIB3 TRIM32 TRIM39 TXNDC12 TYROBP UACA UBB UBE2K UBE4B UBQLN1 UMOD UNC5B URI1 USP28 USP47 VDAC2 VNN1 WDR35 WNT4 WWOX XBP1 YAP1 YBX3 YWHAB YWHAE YWHAG YWHAH YWHAQ YWHAZ ZC3HC1 ZDHHC3 ZMYND11 ZNF205 ZNF385A ZNF385B ZNF622 ZSWIM2

Column: Table1.xlsx-PCD-Autophagy
Genes (365): ABL1 ABL2 ACER2 ADRA1A ADRB2 AKT1 AMBRA1 ATF6 ATG101 ATG13 ATG14 ATG2A ATG2B ATG5 ATG7 ATM ATP13A2 ATP6V0A1 ATP6V0A2 ATP6V0B ATP6V0C ATP6V0D1 ATP6V0D2 ATP6V0E1 ATP6V0E2 ATP6V1A ATP6V1B1 ATP6V1B2 ATP6V1C1 ATP6V1C2 ATP6V1D ATP6V1E1 ATP6V1E2 ATP6V1G1 ATP6V1G2 ATP6V1H AUP1 BAD BAG3 BCL2 BCL2L11 BECN1 BMF BNIP3 BNIP3L BOK C9orf72 CALCOCO2 CAMKK2 CAPN1 CAPNS1 CASP1 CASP3 CDC37 CDK5 CDK5R1 CHMP4A CHMP4B CISD2 CLEC16A CLN3 CLU CPTP CSNK2A2 CTSA CTTN DAP DAPK1 DAPK2 DAPK3 DAPL1 DCN DDIT3 DDRGK1 DEPDC5 DEPP1 DHRSX DNM1L DRAM1 DRAM2 EEF1A1 EEF1A2 EIF2AK4 EIF4G1 EIF4G2 ELAPOR1 EP300 EPM2A ERCC4 ERN1 EXOC1 EXOC4 EXOC7 EXOC8 FBXL2 FBXO7 FBXW7 FEZ1 FEZ2 FLCN FOXK1 FOXK2 FOXO1 FOXO3 FTH1 FTL FYCO1 FZD5 GAPDH GATA4 GBA1 GFAP GNAI3 GOLGA2 GPR137 GPR137B GPSM1 GSK3A GSK3B HAX1 HDAC6 HERC1 HGF HIF1A HMGB1 HMOX1 HSP90AA1 HSPA8 HSPB1 HSPB8 HTR2B HTRA2 HTT HUWE1 IFI16 IFNG IKBKG IL10 IL10RA IL4 IRGM ITPR1 KAT5 KAT8 KDM4A KDR KEAP1 KIF25 KLHL22 KLHL3 LACRT LAMP1 LAMP2 LAMP3 LAMTOR1 LAMTOR2 LAMTOR3 LAMTOR4 LAMTOR5 LARP1 LEP LEPR LGALS8 LRRK2 LRSAM1 LZTS1 MAP1LC3A MAP1LC3B MAP1LC3C MAP3K7 MAPK15 MAPK3 MAPK8 MAPT MCL1 MEFV MET MFN2 MFSD8 MID2 MLST8 MT3 MTCL1 MTCL2 MTCL3 MTDH MTM1 MTMR3 MTMR4 MTMR8 MTMR9 MTOR NCOA4 NEDD4 NLRP6 NOD1 NOD2 NPC1 NPRL2 NRBP2 NUPR1 OPTN ORMDL3 OSBPL7 PAFAH1B2 PARK7 PHB2 PHF23 PIK3C2A PIK3C3 PIK3CA PIK3CB PIK3R2 PIM2 PINK1 PIP4K2A PIP4K2B PIP4K2C PJVK PLEKHF1 PLK2 PLK3 POLDIP2 PRKAA1 PRKAA2 PRKAB1 PRKAB2 PRKACA PRKAG1 PRKAG2 PRKAG3 PRKD1 PRKN PSAP PTPN22 PYCARD QSOX1 RAB39B RAB3GAP1 RAB3GAP2 RAB7A RAB8A RALB RASIP1 RB1CC1 RETREG1 RETREG3 RHEB RIPK2 RMC1 RNF152 RNF41 RNF5 ROCK1 RPTOR RRAGA RRAGB RRAGC RRAGD RUBCN RUFY4 SCFD1 SCOC SEC22B SESN1 SESN2 SESN3 SH3BP4 SH3GLB1 SIRT1 SIRT2 SLC38A9 SMCR8 SMG1 SNCA SNRNP70 SNX32 SNX5 SNX6 SPTLC1 SPTLC2 SQSTM1 SREBF1 SREBF2 STAT3 STBD1 STING1 STK11 STUB1 SUPT5H SVIP SYNPO2 TAB2 TAB3 TBC1D14 TBC1D25 TBK1 TEX264 TFEB TICAM1 TIGAR TLK2 TMEM150A TMEM150B TMEM150C TMEM39A TMEM39B TMEM59 TOMM7 TP53 TP53INP1 TP53INP2 TPCN1 TPCN2 TREM2 TRIB3 TRIM13 TRIM14 TRIM21 TRIM22 TRIM27 TRIM34 TRIM38 TRIM5 TRIM6 TRIM65 TRIM68 TRIM8 TRIML1 TRIML2 TSC1 TSC2 TSPO UBA5 UBQLN1 UBQLN2 UBQLN4 UCHL1 UFC1 UFL1 UFM1 ULK1 USP10 USP13 USP30 USP33 USP36 UVRAG VDAC1 VPS13C VPS13D VPS26A VPS26B VPS35 WAC WASHC1 WDFY3 WDR24 WDR41 WDR6 WDR81 WIPI2 ZC3H12A ZKSCAN3 ZMPSTE24

Column: Table1.xlsx-PCD-Cuproptosis
Genes (14): ATP7A ATP7B CDKN2A DLAT DLD FDX1 GCSH GLS LIAS LIPT1 MTF1 PDHA1 PDHB SLC31A1

Column: Table1.xlsx-PCD-Entotic_cell_death
Genes (12): ATG5 ATG7 BECN1 CDC42 CDH1 CTNNA1 CYBB MYH14 RHOA RNF146 RUBCN UVRAG

Column: Table1.xlsx-PCD-Ferroptosis
Genes (87): ABCC1 ACACA ACO1 ACSF2 ACSL1 ACSL3 ACSL4 ACSL5 ACSL6 AIFM2 AKR1C1 AKR1C2 AKR1C3 ALOX12 ALOX15 ALOX5 ATG5 ATG7 ATP5MC3 BACH1 CARS1 CBS CD44 CHAC1 CISD1 CP CRYAB CS CYBB DPP4 EMC2 FADS2 FANCD2 FDFT1 FTH1 FTL FTMT G6PD GCLC GCLM GLS2 GOT1 GPX4 GSS HMGCR HMOX1 HSBP1 HSPB1 IREB2 KEAP1 LPCAT3 MAP1LC3A MAP1LC3B MAP1LC3C MT1G NCOA4 NFE2L2 NFS1 NOX1 NQO1 OTUB1 PCBP1 PCBP2 PEBP1 PGD PHKG2 PRNP PROM2 PTGS2 RPL8 SAT1 SAT2 SLC11A2 SLC1A5 SLC39A14 SLC39A8 SLC3A2 SLC40A1 SLC7A11 SQLE STEAP3 TF TFRC TP53 VDAC2 VDAC3 ZEB1

Column: Table1.xlsx-PCD-Lysosome_dependent_cell_death
Genes (219): ABCA2 ABCB9 ACP2 ACP5 ADGRE2 AGA AP1B1 AP1G1 AP1M1 AP1M2 AP1S1 AP1S2 AP1S3 AP3B1 AP3B2 AP3D1 AP3M1 AP3M2 AP3S1 AP3S2 AP4B1 AP4E1 AP4M1 AP4S1 ARF1 ARL8B ARSA ARSB ARSG ASAH1 ATP10B ATP13A2 ATP6AP1 ATP6V0A1 ATP6V0A2 ATP6V0A4 ATP6V0B ATP6V0C ATP6V0D1 ATP6V0D2 ATP6V1H BLK BLOC1S1 BLOC1S2 BORCS5 BORCS6 BTK CBL CD164 CD300A CD63 CD68 CD84 CHGA CLN3 CLN5 CLNK CLTA CLTB CLTC CLTCL1 CLU CPLX2 CTNS CTSA CTSB CTSC CTSD CTSE CTSF CTSG CTSH CTSK CTSL CTSO CTSS CTSV CTSW CTSZ DEF8 DNASE2 DNASE2B ENTPD4 FER FERRY3 FES FGR FLCN FOXF1 FTH1 FTL FUCA1 GAA GAB2 GALC GALNS GATA2 GBA1 GCC2 GGA1 GGA2 GGA3 GLA GLB1 GM2A GNPTAB GNPTG GNS GUSB HDAC6 HEXA HEXB HGS HGSNAT HMOX1 HPS6 HSPA8 HYAL1 IDS IDUA IGF2R IL13 IL13RA2 IL4 IL4R KIF1B KIT KXD1 LAMP1 LAMP2 LAMP3 LAMTOR1 LAPTM4A LAPTM4B LAPTM5 LAT LAT2 LGALS9 LGMN LIPA LRRK2 LYN M6PR MAN2B1 MANBA MAP1LC3A MAP6 MCOLN1 MFSD8 MILR1 MRGPRX2 MT3 MYH9 NAGA NAGLU NAGPA NAPSA NCOA4 NDEL1 NEDD4 NEU1 NPC1 NPC2 NR4A3 PDPK1 PIK3C3 PIK3CD PIK3CG PIP4K2A PIP4K2B PIP4P1 PLA2G15 PLA2G3 PLEKHM1 PLEKHM2 PPT1 PPT2 PSAP PSAPL1 PTGDR PTGDS RAB34 RAB3A RAB7A RAC2 RUBCNL S100A13 SCARB2 SGSH SLC11A1 SLC11A2 SLC17A5 SMPD1 SNAP23 SNAPIN SNX16 SNX4 SORL1 SORT1 SPAG9 SPHK2 SQSTM1 STXBP1 STXBP2 SUMF1 SYK SYTL4 TCIRG1 TFEB TMEM106B TPP1 TSLIG3A UNC13D VAMP7 VAMP8 VPS33A VPS33B VPS4A ZFYVE16

Column: Table1.xlsx-PCD-Necroptosis
Genes (96): AIFM1 ALOX15 BAX BCL2 BID BIRC2 BIRC3 CAMK2B CAPN1 CAPN2 CASP1 CASP8 CFLAR CHMP1A CHMP2A CHMP2B CHMP3 CHMP4A CHMP4B CHMP4C CHMP5 CHMP6 CHMP7 CYBB CYLD DNM1L EIF2AK2 FADD FAF1 FAS FASLG FTH1 FTL GLUD1 GLUD2 HMGB1 HSP90AA1 IFNAR1 IFNAR2 IFNB1 IFNG IFNGR1 IFNGR2 IL1A IL1B IL33 IRF9 JAK1 JAK2 JAK3 MAPK8 MLKL NLRP3 PARP1 PGAM5 PLA2G4A PPIA PPID PYCARD RBCK1 RIPK1 RIPK3 RNF31 SHARPIN SMPD1 SPATA2 SQSTM1 STAT1 STAT2 STAT3 STAT4 STAT5A STAT5B STAT6 TICAM1 TICAM2 TLR3 TLR4 TNF TNFAIP3 TNFRSF10A TNFRSF10B TNFRSF1A TNFSF10 TRADD TRAF2 TRAF5 TRPM7 TYK2 USP21 VDAC1 VDAC2 VDAC3 VPS4A XIAP ZBP1

Column: Table1.xlsx-PCD-Netotic_cell_death
Genes (7): CAMP ELANE MIA MMP1 MPO PADI4 SLC8A1

Column: Table1.xlsx-PCD-Parthanatos
Genes (6): ADPRS AIFM1 HSPA1A MIF OGG1 RNF146

Column: Table1.xlsx-PCD-Pyroptosis
Genes (51): AIM2 BAK1 BAX CASP1 CASP3 CASP4 CASP5 CASP6 CASP8 CASP9 CHMP2A CHMP2B CHMP3 CHMP4A CHMP4B CHMP4C CHMP6 CHMP7 CYCS ELANE GPX4 GSDMA GSDMB GSDMC GSDMD GSDME GZMB HMGB1 IL18 IL1A IL1B IL6 IRF1 IRF2 NLRC4 NLRP1 NLRP2 NLRP3 NLRP6 NLRP7 NOD1 NOD2 PJVK PLCG1 PRKACA PYCARD SCAF11 TIRAP TNF TP53 TP63
